Paper: PMC7432822
Gene lists read by software from the paper's tables and supplementary files (Rummagene). Names were converted to human gene symbols, whatever the organism studied; row order is not kept.

Column: ijerph-17-05614.nxml--Variables
Caption: variance decomposition analysis (VDA). All variables are described with measures and data sources in **Table 1**  Description of VariablesEGECSDCFLFFDIINFPOPFDTR
Genes (6): CBLIF, CFTR, ELP1, LTF, PODXL2, QPCT
